Paper: PMC11480234
Source: Rummagene, which extracts columns of genes from supplementary tables. Genes are given as human symbols even where the study used another organism, and not in the table's order.

Column: mmc2.pdf-7-Test; mmc2.pdf-8-Test; mmc2.pdf-10-Test; mmc2.pdf-13-Test
Genes (5): AGXT, FST, NSF, STX2, TST
